Paper: PMC9282420
Source: Rummagene, which extracts columns of genes from supplementary tables. Genes are given as human symbols even where the study used another organism, and not in the table's order.

Column: pnas.2118938119.sd06.xlsx-Buzzi_SupplementaryData_6-Unnamed_1; pnas.2118938119.sd05.xlsx-Buzzi_SupplementaryData_5-Unnamed_1
Genes (37): NKX2-1, EBF2, SP5, STAT2, SOX4, STAT3, LHX9, FOXA1, PROX1, EBF3, FOXN1, FOS, AFF3, SOX8, SCX, IRF7, TBX5, SNAI1, DLX3, THRB, JUN, SIM1, FOXO1, DLX6, SRF, NR4A2, DBX1, FEZF1, LMX1A, HEYL, IRX1, FLI1, ALX1, TWIST1, TCF7L1, GATA6, ZBTB17

Column: pnas.2118938119.sd01.xlsx-Buzzi_SupplementaryData_1-Unnamed_1
Genes (281): FGF8, PLEKHA2, GMIP, CLIC2, UNC93A, COL14A1, S100A16, TMEM184A, CRYAB, ARHGAP8, SLC5A6, ACTC1, SMPX, GSTT1, PDE3B, TC2N, CYP26A1, ELF3, WNT11, NRROS, CPM, ESRP2, NTN4, RASSF7, PITX1, ST8SIA1, FABP7, EHF, MAP7, ESRP1, CRYBG2, RLBP1, KCNIP1, ADGRG2, ATP6V1C2, LYPD6, DSG2, KRT18, ST14, RNF152, PPP2R2B, RGCC, SCIN, SACK1G, MAL2, NTF3, TF, TSPAN16, LMO4, FGG, PDGFA, ACBD7, CCDC125, FAS, RIPPLY3, EMP1, VGLL2, IL17REL, ASB16, CAPSL, KRT19, POU2AF1, DACT2, CDH7, NKX2-5, IL1RAPL2, SCNN1B, CISH, SOSTDC1, MACC1, NHLRC1, IKZF3, IRF6, CD82, RNF128, IL20RA, RNF122, SLN, PRDM1, MPP2, DIRAS2, PMAIP1, DBNDD1, TSPAN13, ELOVL3, CYP4F22, PDZK1IP1, CHST9, PEBP4, NCALD, ERMN, CLDN1, PROM2, ZEB2, CDH1, SOX8, SDC3, ISL1, EPCAM, PPM1H, TLL2, FANCF, MBOAT1, SHISA4, ANOS1, MOV10, MYL2, GIP, GRPR, C1QTNF12, KITLG, STOM, KIAA1217, SMPD3, SUFU, TWIST1, SGMS2, LYPD6B, PAX7, FGF7, CIDEA, UNC5B, HSPA2, PGC, GLRX, CXCL12, VIT, KCNF1, CDCP1, EMX1, PLEKHN1, SYNPO2L, BFSP2, RAB37, MMP9, CPN1, GAL3ST1, MEF2C, ACE, DERL3, PLXNA4, GIPC2, GJB6, MYO1E, LEF1, ISL2, ME1, DRAXIN, ATP6V1G3, HSD17B2, TNNC2, COL9A3, PKP2, ASTL, NDST3, BMP2, BNC1, TSPAN33, NPAS3, GABRG3, MATN1, MXRA8, ATP7B, COL25A1, ARFGEF3, WNT9A, BHLHA15, NKX2-6, TRABD2A, STX3, ATP8B1, TFAP2E, FGB, CCM2L, ZIC1, PDLIM1, MICAL2, GSTA3, FA2H, PPOX, NELL1, SLC7A11, PLEKHS1, GALR2, MYL4, EDNRB, CNKSR1, CD48, KAZALD1, KRT17, OCLN, RRS1, GAS6, RTN4R, SFRP1, ZCCHC24, HEBP2, MPZL3, CYB561, EPHA1, PTPRE, FEV, RHOV, SH3RF2, IFI27L1, MANSC4, RXRG, GCNT1, TIMP2, PPP1R1C, KRT7, RBM46, KCNJ16, CRYBA2, PNMT, SIGIRR, SOX10, CHAC1, ADGRG1, SUSD4, MSANTD1, SYT8, TLR5, WNT9B, VILL, SMYD1, EFHD2, WIPF3, LAG3, F2RL1, PGLYRP2, TP63, SMAGP, GABRB2, SACK1F, HOXA5, GNG4, ENPP6, DSP, SLC6A17, GALNT3, SPDEF, RLN3, FICD, NRTN, TNNT2, VGLL1, MARCKSL1, NEBL, MMEL1, LXN, KIT, TMEM171, LARGE2, DDO, NKX2-3, TFAP2B, AGR2, SACK1H, TTC36, EZR, CRHBP, RGS4, BLNK, NPFFR2, GATA3, FOXD3, UPK1B, SLC16A12, MPZ, ADCY8, SCN5A, TLX1, ZIC2, BTNL2, NIPAL2, FGF18, MLKL, KCTD4, FGFRL1, HAND1
